Gene lists read by software from the paper's tables and supplementary files (Rummagene). Names were converted to human gene symbols, whatever the organism studied; row order is not kept.

Genes (49): AHCY, AHCYL1, AHCYL2, ALDH1L1, ALDH1L2, AMT, ATIC, BHMT, BHMT2, BMP4, BMPR1B, CBS, CTH, CTNNBIP1, DHFR, DMGDH, FGF10, FGF18, FGF3, FGF7, FGFR1, FPGS, GART, GGH, IRF6, LRP6, MAT1A, MAT2A, MKX, MSX1, MTFMT, MTHFD1, MTHFD1L, MTHFD2, MTHFR, MTHFS, MTR, MTRR, NECTIN1, PTCH1, SARDH, SHMT1, SHMT2, SOX4, SP8, TFAP2A, TYMS, VANGL2, WNT9B
Column: AJMG-179-1260-s004.xlsx-Sheet1-Table_S1
Caption: biotinylated oligonucleotide probes covering the 555 coding exons in 49 candidate genes of interest (**Table S4**)  Table S1 Gene/exon annotations; Sequencing coverage/failures  Click here for additional data file

Genes (24): AHCY, ALDH1L1, ALDH1L2, AMT, ATIC, BHMT, BHMT2, CBS, CTH, DMGDH, FPGS, GART, GGH, MAT1A, MAT2A, MTFMT, MTHFD1, MTHFR, MTHFS, MTR, MTRR, SARDH, SHMT1, SHMT2
Column: AJMG-179-1260-s005.xlsx-Table_S2-Table_S2_Concordance_in_genotype_calling_by_TaqMan_allelic_discrimination_VS_Illumina_sequencing
Caption: samples. Out of 8,537 variant calls, we observed 99.7% concordance between the two methods (**Table S2**)  Table S2 Genotype concordance between exon sequencing and TaqMan allelic discrimination assay  Click here for additional data file

Genes (12): BHMT, BHMT2, BMP4, BMPR1B, DMGDH, GGH, IRF6, MTRR, SARDH, SHMT1, SP8, WNT9B
Column: AJMG-179-1260-s006.xlsx-Table_S3-Verification_of_rare_variants_by_resequencing
Caption: were confirmed except one frameshift in a low complexity region, which was subsequently removed (**Table S3**)  Table S3 Rare variant verification by resequencing gDNA prior to whole genome amplification  Click here for additional data file

Genes (45): AHCY, AHCYL1, AHCYL2, ALDH1L1, ALDH1L2, AMT, ATIC, BHMT, BHMT2, BMP4, BMPR1B, CBS, CTH, CTNNBIP1, DMGDH, FGF10, FGF18, FGF3, FGFR1, FPGS, GART, GGH, IRF6, LRP6, MAT1A, MAT2A, MKX, MTFMT, MTHFD1, MTHFD1L, MTHFD2, MTHFR, MTHFS, MTR, MTRR, NECTIN1, PTCH1, SARDH, SHMT1, SHMT2, SP8, TFAP2A, TYMS, VANGL2, WNT9B
Column: AJMG-179-1260-s007.xlsx-Table_S4-Table_S4
Caption: singletons. The complete list of annotated variants, allele frequencies, and case–control distributions are in **Table S4**  Table S4 Annotations and genotype distributions for 773 variants scored in this study  Click here for additional data file

Paper: PMC6557678
